Gene lists read by software from the paper's tables and supplementary files (Rummagene). Names were converted to human gene symbols, whatever the organism studied; row order is not kept.

Genes (8): APC BRCA1 GAD2 HSD3B2 MAP4K3 MSH2 SLC7A8 ZNF2
Column: v1.xml-Table_2-Gene_near_marker_GenBank_number

Paper: PMC2929365
